Paper: PMC13680087
Gene lists read by software from the paper's tables and supplementary files (Rummagene). Names were converted to human gene symbols, whatever the organism studied; row order is not kept.

Column: crt-2025-468_S2_Table.pdf-0-Unnamed_3
Genes (45): ACOT1 ANKHD1 AP5Z1 ASAP2 B3GAT3 CDK2 CORO1C DDB1 DDX41 DDX42 DHX30 EFTUD2 ETF1 EXOC3 FARP1 FIP1L1 GNA13 HERC4 IDE KHDRBS1 KIF2A KIF3B NXN ORMDL1 P3H1 PARK7 PCBP2 PDLIM1 PRKAG1 RPL22 SARS1 SLC25A1 SLC25A12 SLC25A22 SNRPD1 SNTB1 SRPK1 SSH3 SSRP1 STRIP1 TCF25 TP53RK WASHC5 WDR18 ZNFX1

Column: crt-2025-468_S2_Table.pdf-1-MYLK4
Genes (48): ABCB10 ABHD12 ADPGK ADPRS AGTRAP AKAP9 AP1G2 ARF4 ARHGAP27 ATP11C CCDC93 CDC42BPA CNOT3 COG2 CPSF1 DCLK3 DIAPH3 DSP FAHD2A GTF3C4 GTPBP6 HEATR5B INTS4 INTS8 LUC7L2 MACROH2A1 MCMBP METTL13 MGST2 MRPS31 MYOF NARS2 ORMDL3 PAPSS2 PRPF31 PTCD3 RFC1 RFC5 SCYL2 STAG2 STX18 TARDBP TMX3 TSR1 TXNDC17 VCPIP1 VIRMA VPS50

Column: crt-2025-468_S2_Table.pdf-2-MPRIP
Genes (48): AGO2 ALDH4A1 BCAR3 BLMH BLVRA CCNK COPS7A DYNLT1 GDI1 GMPPA GSTO1 GTPBP1 GTPBP4 ITGB4 KRAS LAMTOR1 LSM12 LSS MAIP1 MALT1 MAP1S MRPS7 NDUFA9 NEDD1 NUP153 NUP88 PCYT2 PDHA2 PRPF40A PSMD4 PTBP3 RALGAPA2 RAP1B RBM15 RELCH RIPK2 RRM2 SESN2 SKIC8 SMN1 SPCS3 SUPT6H TONSL TPI1 TRIM32 TXNDC9 UBE4B VPS11

Column: crt-2025-468_S4_Table.pdf-0-Gene_ID; crt-2025-468_S4_Table.pdf-0-Gene_symbol
Genes (19): ALDH1L1 C1QTNF1 CES1 CPNE7 FXYD5 GPX3 HP IFI44 IGFN1 IL15RA KCNN4 KIF21B MST1R PLA2G4C PODXL SIGIRR SLC16A6 TPM2 VCAN
